Paper: PMC10049879
Gene lists read by software from the paper's tables and supplementary files (Rummagene). Names were converted to human gene symbols, whatever the organism studied; row order is not kept.

Column: main.nxml--Prioritized_Gene
Caption: exploratory research deliverables comparing the transcriptomes of IPF patients to those of control individuals (**Table 2**)  Prioritized features found in previous idiopathic pulmonary fibrosis versus control differential expression-based biomarker listsCOL1A1COL15A1COMPMMP7COL17A1SPP1ASPNLCN2COL3A1ITGB8COL1A2CP
Genes (12): COL17A1 CP ITGB8 ASPN SPP1 COL3A1 COL1A1 LCN2 COMP MMP7 COL15A1 COL1A2

Column: mmc2.xlsx-Sheet_1-Table_S1_The_features_used_for_machine_learning_training
Caption: Supplementary material
Genes (172): ALPP CACNB4 MSMO1 IL33R ITGB8 SOX7 LSS PARD3 TNNC1 ST6GALNAC1 MVD IL18RAP CCL11 ARG1 TMPRSS4 LCN2 SLC6A4 CTSG FOXF1 PLA2G2A CXCR1 SFTPD RGS16 MMP1 RGMA F11 CRLF1 ANXA3 RAMP3 TNFRSF17 PEBP4 CALU PIGA COLEC11 ASPN HS6ST2 S100A8 SPP1 CA2 COL1A2 BMAL2 SLCO2A1 ACADL DYNLRB2 KCNK3 MAP3K6 B3GNT3 ANKRD1 DISP1 CLDN18 IL1R2 VCAM1 MSMB DCXR NTF3 RGS10 PCTP NFATC4 CSF3R COX4I2 CTHRC1 AGER CXCL14 INPP1 FOXJ1 DPYSL3 SCN7A PDLIM4 DAPK2 AGTR2 PAX9 IL13RA2 CXCL6 MS4A2 ABHD5 FLVCR2 GDF15 CA4 SLN SLAMF7 SCEL CYP2F1 COL15A1 AKR1A1 COL17A1 GKN2 CP COMP VWCE ZBTB16 FERMT2 CD19 CHST6 SCGB1A1 MMP7 CYBRD1 HEY1 PAPSS2 ABCA3 VIPR1 STRA6 PGC CSF3 SRXN1 IL18R1 MFSD2A UNC13B CCL19 CCL13 LHPP CD1A XYLT2 SOSTDC1 PTPRB NDRG4 RNF128 CPB2 NEK11 BHLHE22 MLPH PLA2G7 STEAP1 MYLK BPIFB1 PRX ACSL1 RENBP SLCO1A2 COL1A1 SERPIND1 CD1E BDKRB2 ADAMDEC1 TRO GPD1L CYP24A1 GPR87 SFRP2 ICAM2 TACC2 CD1C EMP2 PROK2 KRT15 S100A2 GPM6B SLC19A2 VNN2 MZB1 HIVEP3 GPX3 SULF1 DNAAF1 HSD17B6 AQP5 MGAM THBS4 COL5A2 CTH PTPRE SIX1 HDC CIMIP1 ACVRL1 PLA2G1B KLF9 RCAN2 COL3A1 WFDC2 SPRY4 HIF3A CACNA2D2

Column: mmc6.xlsx-Corum_3_0-Table_S5_Text_mining_reported_prioritized_features
Caption: Supplementary material
Genes (36): CTH CD19 COMP IL1R2 ABCA3 CD1A AQP5 MMP7 COL1A2 GPX3 CCL19 ADAMDEC1 COL15A1 BPIFB1 CCL13 ARG1 ANXA3 WFDC2 CCL11 MGAM CXCL14 CP HS6ST2 ACVRL1 F11 CTHRC1 ASPN SPP1 AGER TACC2 COL3A1 LCN2 ITGB8 CLDN18 AGTR2 COL1A1

Column: mmc7.xlsx-Sheet1-Table_S6_Lite_model_features_with_the_same_significant_correlations_appearing_in_at_least_two_of_the_datasets
Caption: Supplementary material
Genes (13): ACADL MMP7 COL15A1 PAPSS2 COMP COL1A1 ADAMDEC1 IL13RA2 AGER ABHD5 ABCA3 DCXR AQP5

Column: mmc5.xlsx-Corum_3_0-Unnamed_5
Caption: Supplementary material
Genes (13): CD19 SFRP2 MGAM COL1A1 TACC2 PTPRB SPP1 ITGB8 CSF3R SRXN1 FERMT2 CP HIVEP3
